Paper: PMC344741
Gene lists read by software from the paper's tables and supplementary files (Rummagene). Names were converted to human gene symbols, whatever the organism studied; row order is not kept.

Column: 1476-4598-3-5.nxml--Gene
Caption: A ready-to-use master mixture (MM containing Taq DNA polymerase 1.2**5**)  Primers and probes used for real-time PCR analysis for 5 target genesACTBPCNACDKN2AE2F1RB1Primers used for StaRT PCR analysis for 5 target genesGene
Genes (5): ACTB, CDKN2A, E2F1, PCNA, RB1
